Gene lists read by software from the paper's tables and supplementary files (Rummagene). Names were converted to human gene symbols, whatever the organism studied; row order is not kept.

Genes (1565): TMEM132A, CXCR4, ABI3, SPARCL1, MLF2, HLA-G, AHCY, CHKA, MZB1, FZD7, GABBR2, CD40, PDGFRB, EOMES, RCOR2, CANX, CLUH, CGN, SH2D1A, FNBP1, PTCHD1, SLC25A10, BCL11B, SDC1, SP140, PAQR4, FAXC, FGL2, CD52, RFTN1, CAMSAP2, GPT2, RGS19, ELL2, HMOX1, INPP5D, CRB3, TENT5C, PUF60, IRF1, SERPINE1, ECT2, MS4A4A, ADAM19, OPLAH, KRT80, MCM2, TUSC3, ELMO1, ITGB4, CHKB, ARHGAP32, CETP, PKP1, GNG11, RASAL3, IFI6, CD53, GIMAP7, PTK2, FCRL5, CLEC1A, DYNC2I2, ICOS, TMEM176A, GNGT2, MIA, H4C8, ISCU, HLA-E, MAN2B1, TMEM158, KRT16, SERPINB5, KCTD5, ALDH2, CTSH, TFAP2C, STOM, ACVRL1, RAB33A, NAALADL1, CLDN5, IRAK3, PPME1, IFI16, HLA-DOB, CCR1, STK17B, CXCL12, LFNG, TMEM139, PEG3, GPRIN2, CMTM4, CPXM2, EPHB4, FGR, AKNA, CXCL10, AXL, MFSD1, CPED1, CD247, DUSP1, CTSK, ANTXR2, SFRP4, PTGDR, TRIP13, PPP1R16B, SDCBP, C2CD4B, GMDS, WIPF1, NFIB, BTN3A2, CD68, PAPLN, ARL9, GBP2, COL9A2, S1PR4, RAC2, SERPING1, FBXL2, CCL19, RCBTB2, SNRPN, EVI2A, IRX5, EPSTI1, ZAP70, ADRB2, PTGDS, TMSB15B, OAS2, CSF2RA, CD33, MFAP4, SCRIB, NABP1, LMO2, DOCK10, KRT14, CTHRC1, ANKRD22, GAS7, FKBP11, THEMIS, DBNDD1, SLCO2B1, AK4, KRTCAP3, CENPW, SH2B3, GNAS, HSPB6, UBE2T, LRRC1, ENPP2, SYNM, HLA-DRA, SOSTDC1, B2M, NDRG4, BATF, ECHDC3, PRR4, ALOX5, CELF2, SOX8, PRR5L, CMTM8, NFIX, RNF24, GNLY, KDF1, MERTK, VAV1, PTPN7, CA9, CREBRF, TLR7, C11orf96, LGALS3BP, NUPR2, MAL2, MIF, SCG2, S100P, TAGAP, FAM43A, TRAF1, PLEKHB1, ARHGEF5, AQP9, KRT17, HPN, SHANK2, CYTIP, MTCL2, ST6GAL1, CXCL9, LGMN, TSHZ2, BTN3A1, IL10RA, LY9, SH3BGRL3, NCS1, CD300A, H2AC25, TMEM54, RNASE1, BTN3A3, TPD52L1, PRRG2, VSNL1, ITGA4, IL23A, OAF, INAVA, SOX10, ARHGAP45, TTLL4, PRRX1, ADAM8, MCUB, PRC1, OTX1, SACK1H, LACTB, PRKDC, KIF23, UGCG, APBB1IP, ST6GALNAC4, HES6, RAC3, SPON1, DRAM1, CTSW, BATF3, BRF2, MTFR1, CADM1, SLURP1, DTNA, MAN2A1, CASP4, DBN1, RAVER2, LTA4H, SHISAL2A, FOS, DNASE1L3, NAV2, KIF20A, LRATD2, BAIAP2L2, PPL, CKS1B, KRT15, CYB5R2, IL6ST, CCL14, TUBB2A, SEPTIN3, VGF, SNX29, TNFRSF25, KCTD12, NCF4, FGFRL1, ENTPD1, ST3GAL5, OASL, RAB31, TNFSF4, GBP4, VGLL4, CLDN8, ADAM15, GTPBP4, OVOL2, MGAT4A, NECAP2, TMEM125, IRF7, CFB, FCER1G, GNAI2, KLHDC9, FGFR3, WAS, SLC2A3, EGFLAM, SQLE, ITM2A, ALPK2, COL3A1, IFNG, MMP25, EFS, C7, HERPUD1, SYNE3, ACAP1, NDN, ROPN1, MGP, ISG20, TMPRSS13, F13A1, TMEM140, TNFSF13, CNKSR3, HEBP2, ARHGAP9, SOD2, ADH1A, OAS1, MYO1G, LY86, NEDD4L, NUP62, GLRX, FGD3, CDH1, AGO2, MELK, TENT2, PTPRO, BAIAP2L1, GTF2IRD1, EPB41L3, HS3ST3A1, UBE2C, APOC1, GALM, GMFG, FHDC1, PANK1, CYBC1, SMAP2, TPK1, MAP4K1, ERBB3, CDCA8, SPPL2A, UBQLN4, BAMBI, ERP27, GCNT2, KLF4, LYN, MCM4, ABI3BP, ATAD2, PLEKHA2, TNFSF14, SAMD3, OSR1, HILPDA, RILPL2, ADAP2, CD2, KANK4, TMEM106C, CSF1R, LEF1, C1QB, RPS27L, RNASE6, EFHD2, PARP9, CDKN2A, USP13, KLRD1, PHGDH, SRPX, VANGL2, LAG3, IL4R, NR1H3, CD5, CTSL, HK3, BICDL2, TCL1A, GPNMB, JADE2, PLA2G4C, CCN5, KRT6B, ETV4, S1PR1, GOLT1A, PPP1R13L, HVCN1, ARHGAP4, LRFN4, GPX1, MIMS2, PTGER2, FOLR2, GLIPR1, JAK2, IL15, ITM2C, CMTM1, IDO1, WWC1, CDCA5, TBC1D24, HLA-DRB4, FILIP1L, MAP3K8, TYROBP, HOXC13, GRHL2, STAMBPL1, TEK, SMOX, CALB2, CD79B, FCGR2A, CXCL13, FCRL3, RAMP3, DCANP1, SYT7, PSORS1C1, TESPA1, CAMSAP3, SUSD3, GIPC1, COLEC12, VTCN1, TMEM79, SYT11, TMEM35B, SLC29A3, MATCAP2, CBX2, HFE, MT1G, CHST15, GNG10, TYMP, NELL2, GMIP, FOXP4, SLCO3A1, STOX2, MPEG1, RAB8B, GPT, SEMA4D, HOMER2, P2RY10, TNFRSF1B, LAMC2, IGSF3, SH3RF1, MAL, TTYH1, KRT18, SCNN1B, PBK, AGBL5, PDK4, ITK, PPM1M, SORBS2, CDH5, SLFN11, KRT7, LAT, LRPPRC, CDC45, CDCA3, NMU, RGMA, SCRG1, EPDR1, CDR2L, ERAP2, CD24, MEI1, MSH6, LAT2, AZGP1, CYGB, EMILIN1, HSD17B11, PAK4, CCL4, JAM2, PI16, STMN1, ERRFI1, CCL21, LAPTM4B, KLHL6, KRT19, ZBTB7C, JCHAIN, ABCA3, APLNR, TMEM97, C1orf116, BANK1, TRAF3IP3, ATP6V0E2, LGALSL, CLEC14A, TLR1, ACSL5, C1R, PTGER4, CALML5, CNIH2, ATP6V1B1, GEM, LST1, LGALS9, TAPBP, CD19, TUFT1, MARCO, SP110, TEDC2, BNIPL, CCND2, GRN, ZNF239, EGFL6, CDC20, GLB1L2, CMTM3, EXO1, PPFIA4, CDC42SE2, IL17RB, TNS3, AP1S2, CCDC3, SOCS1, PRKCH, RAB17, ACTR3B, LHFPL2, KDM5B, ABCB1, OSTF1, PRR36, STX19, EVL, CFH, CLDN3, MPZL2, GPR68, SLC5A1, ACSL4, IL33, TSPYL5, JADE3, PLAC8, GPX3, PTPRCAP, FANCE, TRAT1, MAFF, AFDN, STAB1, TMEM243, MYO5A, DNAJB1, PERP, CNFN, SKAP1, GPSM3, FCMR, SQOR, IGSF6, EBF3, GIMAP4, PYGB, CADM4, FBP1, DPYD, ELF3, GBP1, TCIM, MMP12, PLAAT1, SIX4, LYL1, MTA3, ADCY4, HLA-DQA1, ZIC2, AURKA, NLRC5, TLR10, NDRG1, HMGB3, MX2, DTNB, CEL, PLEKHO1, LTB, PAG1, SERTAD4, TMEM176B, DSG3, TNFSF13B, BTG2, TMEM254, ZFP36, CIART, COX7A1, LZTS3, CCL4L1, VEGFA, PRDM8, CCNB2, GPR37, HOPX, STARD5, IRAG2, SLC35D4, SH3BGRL, CDH11, TLR8, CILP, PIMREG, CLEC4A, PSME2, RASSF4, ADAP1, PVRIG, TTK, POP5, CLEC12A, KIF2C, LBH, TCIRG1, MSR1, HLX, NHSL3, LCP1, FNBP1L, HLA-DMB, PPP1R16A, RCSD1, F12, FOLR1, ITM2B, ARHGEF6, MAP7, CD3G, RHOD, FGGY, CST7, PARP8, C1orf198, GPR34, FCER1A, IFT122, RARRES2, DOK2, PHF11, P2RY8, GZMK, CNRIP1, VWF, ADGRE5, LDB2, ASPHD2, UBD, CTSO, TPST2, IFIH1, HOOK1, CCL22, PLCL2, LSR, CLIC6, HSD11B1, KBTBD8, PGM5, SERPINF1, SEPTIN6, VSIG4, OLFML1, PTPRE, GMPS, CPZ, CCNDBP1, ICAM2, CACNB3, DSP, PSMB9, ASPM, HBA2, LRP5, RASSF5, SH2D3C, PLIN4, KIFC1, IFI30, CCL13, FPR1, EBF1, SGK1, PLEKHO2, GIMAP5, KCTD3, CTLA4, TROAP, HLA-DOA, DHCR24, MGAT1, AGAP1, ZNF671, SORT1, UCP2, TFAP2A, KLRB1, ACKR1, TTLL12, CST3, EDN2, XBP1, PMEPA1, ITGB7, GPR18, IL16, SLA2, LTC4S, RNASET2, NNMT, HCST, DENND5B, CXCR6, CD1B, EPYC, COXFA4L2, PPP1R18, PFN2, GIT2, LRRFIP2, MBP, CHN2, HSD11B1L, EFEMP1, ARRDC5, LRRCC1, SOX9, CLPSL2, SLC11A2, GRAMD2A, PARP14, SPI1, TNFRSF17, BTK, EMILIN2, SASH3, PODN, TNFRSF14, XAF1, DHTKD1, POU2AF1, RASSF7, IL32, DENND1C, SPR, GP1BB, C8orf82, SDC4, CD40LG, SELENOP, ADORA1, TARP, ALKBH2, LAIR2, MYO1F, CDH3, PRKCZ, TCEA3, KAZN, ZG16B, CAP2, EIF4E3, GZMB, TOP1MT, MMD, BST2, IGFLR1, MYO10, IRX2, TCF4, TEAD2, PITPNM2, CYBB, LYSMD2, RGCC, SNX2, ALOX5AP, RGS1, PGRMC1, CHST7, PARM1, ITGAX, CCL5, RASGRP2, GBP5, RENBP, CXADR, MOB3A, IRF6, NUB1, PDE9A, FPR3, CD3E, CAV1, GARIN5A, ZNF462, MARCKSL1, DPCD, MICAL1, GPAA1, NKG7, UCK2, TPSAB1, CRTAP, ADAMDEC1, RTKN, FAP, LUM, STC2, MYCBP2, NAPSA, KRT5, BTLA, ESRP1, IGSF9, CABYR, STAP2, CKB, TGM2, BLK, DCN, KRT8, HHEX, IFIT2, PTK7, TNFRSF13B, PLPP1, MARCHF1, SSH2, MEOX1, SERPINA3, SVEP1, DDX60, CD37, TRANK1, GNA11, SERINC2, DHRS11, SPOCK2, HLA-B, MPP1, RASD2, IL10RB, CKMT1B, SLIT3, ANXA8, ARHGAP25, LY96, JAK1, CRYAB, MAF, IGFBP4, BEX2, CENPA, KRT81, GRP, BCAT1, CD69, NR2F6, RUBCNL, CCDC50, CCR6, CD1C, HLA-DPA1, CXCR3, TOP2A, EAF2, IFI27L2, GSTO1, APOBEC3H, DHRS9, PUS7, VAMP1, FLVCR2, FZD9, STAT5A, TGFB3, APP, SNX10, APOBEC3G, STAT1, MGAT2, UBE2L6, TRIM2, SLC2A6, MNDA, RUSC1, TSC22D3, NUSAP1, TMEM119, AOX1, GIMAP6, EVPL, SYK, ATP8B2, SRD5A1, RASEF, SH3KBP1, FIRRM, LYZ, MOXD1, SLC15A3, BTBD3, CD7, CCDC80, CIDEC, IRX4, ANKRD29, CAMK1G, KLF9, MCOLN2, BIRC5, TSPAN6, HNMT, CD83, HLA-F, ACACA, ARHGAP30, IQGAP2, RPL36AL, FCN1, PNOC, MYO6, PCDHB2, DPT, PODXL2, GRK5, LSM4, RARRES1, LHFPL6, GINS2, TBC1D10C, TXNIP, C2, GASK1B, POGK, SH3TC1, KCNMA1, COL4A5, CBLC, KCNG1, SLC2A5, DEF6, WARS1, C1S, PYCARD, LEMD1, CHN1, POLD2, MTA1, LPXN, TNFSF10, EYA2, TNFRSF6B, CYSLTR1, VOPP1, CRLF3, CLDN1, NRP1, CPVL, PTPN22, TMSB15A, RBP5, TRIM21, MICOS10, ASB16, SNORC, KLRG1, COL6A3, TSPAN3, FARP1, RAB25, ANXA2R, IFI35, NCEH1, FOXC1, GPR183, SLFN5, LGALS9C, IL7R, FMO1, SHROOM3, SLC7A7, CCDC32, TIMD4, MR1, PPP3CC, HES4, CFAP144, CDK14, PLPP3, RASGRP3, CRACR2B, HEXB, ECM2, UBASH3A, PSTPIP1, LAD1, TGFBI, PLEKHG6, CD4, EPAS1, APOC2, SAMSN1, ELAVL1, LRCH4, CDS1, ENG, CSF3R, LAIR1, MEF2C, PYHIN1, CD14, EFNA1, GPSM2, APOE, NEK2, ITGB2, PTPRC, EHF, AUNIP, ARHGDIB, DUSP5, SLC9A9, HLA-DPB1, PTPN6, MOCOS, PLA2G2A, SYNE4, MMP9, DDR1, PGAP2, CPXM1, GGH, CD44, CD8A, OGN, MVP, CLPSL1, TACSTD2, FUT8, PIK3AP1, IGLL1, CASZ1, IFFO1, PBX1, PLTP, GRTP1, PRDM1, SCARA5, SPIRE2, CALHM6, NECTIN4, IFIT3, MESP1, POP7, BASP1, KLHL35, FES, UBE2S, EGFR, HLA-DQB1, GLT8D2, B4GALNT4, FASLG, ZBED2, TSPAN7, TMEM9, LGALS2, BNIP3, KIAA1671, STK4, TXNDC5, TMEM37, CCNE1, VAMP5, SFRP2, FOXO1, POLR3GL, SIPA1, CD48, SLC38A6, RAPGEF1, ART3, CD34, CHST3, TAP1, KLK7, SELENOI, DPEP2, CYBA, DLX5, GZMA, STAC2, CTSG, SIDT2, CD27, FHL1, GYPC, STK10, PITX1, PECAM1, PACSIN3, C1orf54, NCR3, HLA-DMA, TPX2, TRPV6, CRISPLD2, TNFAIP3, PLAAT4, RHOG, MFGE8, MSC, ALDH7A1, IRF9, JUP, VGLL1, SLAMF1, TPT1, TJP3, ITPR1, CD84, PRF1, CTSV, CLDN7, UHRF1, BHLHE22, CORO1A, LIPA, DOCK11, TRIM29, NFS1, C1QA, PEG10, SLC2A1, KLK5, S100A4, CLEC3B, IL1B, PCED1B, CD36, TFPI, SOCS3, SACK1D, MARVELD2, NCKAP1L, BAIAP2, KIF1A, HJURP, CCL18, PDCD1, PROM1, LGALS7, RHBDF1, KCNK1, RECQL4, GPR65, SLPI, CD3D, KLF2, PLEKHH3, HEY2, CSTF3, SPINT2, COBL, IL18R1, PRKAR1A, MYBPC1, SLC1A3, PYCR1, GAPT, SLC25A37, YES1, FBLN1, SFRP1, ARHGEF3, COL15A1, FCGR1A, PRSS8, THEM6, UNG, SAA1, SEL1L3, FCER2, TOX2, TK1, CXCL11, ATN1, IRX3, C1QC, DDIT4, CCDC34, LRRC25, CD86, HBB, ARHGEF19, COL1A2, HCLS1, KIFC2, GRAP, SCGB2A1, IGFBP6, GCAT, CDK1, DOCK2, RBP1, CCL3L3, IL2RG, LIMA1, TAPBPL, AIF1L, SEC14L1, HTRA1, GPR132, PLEK, SLA, PDGFRA, IFI27, TBC1D9, IFI44L, PAFAH1B3, CCDC85C, PSME1, CCL8, CHRM3, ARHGEF37, CTSC, GJA4, IGFBP7, ZEB2, LAPTM5, DMKN, CITED4, BLVRA, TIGD5, PIM2, IRF8, ABCA1, RGS18, TRPV2, H2BC5, SLAMF7, PIK3CD, MATK, CCL2, ALDH1A1, TERF1, AURKB, IFI44, LAMB3, KHDRBS3, MLLT11, GNG4, VPREB3, ATP2A3, DENND2D, CHD7, SKP2, FABP4, MAFB, SERPINA1, CAPS, SIRPA, CENPF, LIME1, BRSK1, PRELID3A, CCL3, IL18BP, AIF1, BARX2, LYVE1, CTSZ, TCN2, ST8SIA4, IMPA2, EXOSC4, TMEM163, CD6, CCR7, SELE, PSMB8, MFAP5, STEAP3, CBX7, SHC4, ROPN1B, EFHD1, NUAK2, EVI2B, DGKA, DCAF6, FCGRT, CRIP1, SOX11, DSC2, RGS16, PLBD1, PILRA, NIN, RGL1, ARHGAP15, C5orf46, SMO, C1orf162, FYN, TSPAN4, PLA2G7, PCOLCE, SUSD1, CMKLR1, RASSF2, MACROD1, SLC40A1, SPINT1, EFNA4, MAN1C1, DCSTAMP, PROM2, RUNX2, ELMO3, GZMH, NAXE, RBPJ, EPHB3, TMED3, PLXNB1, EGR2, SERPINB1, FKBP4, KCNS3, CELSR2, SORD, NRROS, ALPL, NPL, SCIMP, YBX2, PRKCB, RGL4, CLEC10A, ZNF683, FUCA1, ZCCHC24, NCF1, MME, SRGN, NT5DC2, TBC1D2B, TGFBR2, PPP1R1B, COL2A1, IFITM1, CHAF1B, VASH1, TM6SF1, CD93, BIN1, CD163, GPSM1, IL18RAP, ABCG1, PASK, ID3, IL21R, C3, ADA, TACC1, TNFRSF4, LILRB3, PIK3R2, CH25H, DOCK8, THY1, PLAC9, SMPDL3A, PIP4K2A, SPIB, ABCA6, RAB37, EPPK1, CASP1, ADAM7, UQCRH, GAPDH, ARHGAP21, AIM2, CPA3, ZNF750, ATP9A, PDPN, MICA, CYP2J2, KYNU, RTP4, FERMT3, TPD52, TNFAIP8, AKR1B1, DHX58, MS4A7, PLIN1, FBN3, RAP1GAP, VCAM1, GABRP, CENPV, CTSB, ETS1, TBXAS1, CD38, APOBEC3F, UNC93B1, EMP3, ARHGAP39, FOSB, LRRC75B, PPARG, TDO2, TENT5B, ELAPOR1, PNMA8A, LXN, RUNX3, CEP70, PTK2B, NME1, TACC2, CD79A, LPAR1, CYTH1, GNG2, LILRA5, COXFA4L3, DSE, STX11, GIMAP2, SOX18, CXCR5, FGD2, SOX4, SFN, H1-0, PATL2, RIPPLY3, PIK3IP1, ATL2, ACP5, PTPRF, CCR2, SLC6A8, HEG1, LAP3, LMTK3, KRT23, CEMIP, ZNF831, SPRY1, JMJD4, CR2, SLC31A2, STIL, FOXN3, JAML, PSMB10, ELF5, FMO3, PSRC1, FNTB, CYP1B1, OLFML2B, MCM10, MB, HES1, SLC37A2, PCSK1N, TM4SF1, FOXM1, ZNF165, SKAP2, FCGR2B, CXCL14, PLA1A, CD74, CDK12, SELL, TINF2, SLC7A5, MS4A6A, FLNB, MCM7, RHPN2, CD248, PLCG2, DAB2, RPRML, PNCK, LTA, RESF1, NLRP3, CFD, PPP1R14C, ENAH, LCK, HLA-C, CD72, GK5, SBK1, ICAM3, LILRB4, LRP3, NAAA, GSTO2, PLCB2, MSLN, LAMP3, PAICS, DSG2, MACROH2A1, PLPP2, LPAR6, PRCP, MARVELD3, PARVG, STAT4, DECR2, FCHSD2, IL6, CYFIP2
Column: Table_7.xlsx-Sheet1-Supplementary_table_7_The_results_of_differential_analysis_between_the_immune_clusters_generated_by_limma
Caption: Click here for additional data file

Paper: PMC8484800
